Paper: PMC9760682
Gene lists read by software from the paper's tables and supplementary files (Rummagene). Names were converted to human gene symbols, whatever the organism studied; row order is not kept.

Column: fimmu-13-974241.nxml--Neg_Genes
Caption: genes may be high-risk genes and low-risk genes of HCC, respectively (p < 0.05, **Table 3**)  Overall survival analysis of the top 20 genes positively and negatively correlated with SMS in HCCACOT9EIF2S3TUBA1CRBBP7CMTM7MAGED2NAP1L1DYNC1LI1ARPC3TMSB10TREM2PFDN4BCAS4TUBA1BIMPDH1GYG1RGS10RHOGCCT5PLAUR
Genes (20): ABAT, ACBD4, ACOX1, ALAD, BTNL9, CLMN, CRAT, CRY2, CYP4V2, DCAF11, DCAF8, IVD, NDRG2, PPARA, RORC, SELENBP1, SEPSECS, SLC6A1, SORBS2, STARD5

Column: fimmu-13-974241.nxml--Pos_Genes
Genes (20): ACOT9, ARPC3, BCAS4, CCT5, CMTM7, DYNC1LI1, EIF2S3, GYG1, IMPDH1, MAGED2, NAP1L1, PFDN4, PLAUR, RBBP7, RGS10, RHOG, TMSB10, TREM2, TUBA1B, TUBA1C
